Source: Rummagene, which extracts columns of genes from supplementary tables. Genes are given as human symbols even where the study used another organism, and not in the table's order.

Genes (6): CYP2C19, CYP1A2, CYP3A4, CYP2E1, PSME3, UGT1A1
Column: pharmaceutics-13-01419.nxml--Enzyme
Caption: with IC50 values below 10 µM, therefore, we sought to clarify its inhibitory mechanism (**Table 4**)  Ki values for the inhibition of CYP1A2-mediated phenacetin O-deethylatoin, CYP2C19-mediated S-mephenytoin 4-hydroxylation, CYP2E1-mediated chlorzoxazone 6-hydroxylation, CYP3A-mediated nifedipine dehydrogenation, CYP3A-mediated midazolam hydroxylation, and UGT1A1-mediated SN-38 glucuronidation activities in human liver microsomes by trans- and cis-resveratrolWithoutPreincubationKi (μM)CYP1A2CYP2C19CYP2E1CYP3AUGT1A1

Paper: PMC8470274
